Paper: PMC8190989
Source: Rummagene, which extracts columns of genes from supplementary tables. Genes are given as human symbols even where the study used another organism, and not in the table's order.

Column: 13054_2021_3631_MOESM1_ESM.docx-3-Name
Caption: were performed as described previously [10] and are summarized in Additional file 1: Table **S1**  Additional file 1. Comparison of renal histopathology and gene expression profiles between severe COVID-19 and bacterial sepsis in critically ill patients
Genes (17): ACE2, BSG, CDH5, FLT4, GAPDH, HAVCR1, ICAM1, IGFBP7, IL6, KDR, KLF2, LCN2, MMP8, PECAM1, PLVAP, SELE, TNF
